Paper: PMC9731117
Gene lists read by software from the paper's tables and supplementary files (Rummagene). Names were converted to human gene symbols, whatever the organism studied; row order is not kept.

Column: Table_1.docx-1-Unnamed_0
Caption: (n=990). There were no significant differences in clinicopathological factors among the three cohorts ( **Supplementary Table 1**)  Click here for additional data file
Genes (6): ASNS, JAGN1, PIM1, RPS24, SEMA4C, TRIB2
